Paper: PMC5394143
Gene lists read by software from the paper's tables and supplementary files (Rummagene). Names were converted to human gene symbols, whatever the organism studied; row order is not kept.

Column: 40261_2017_497_MOESM1_ESM.docx-0-CYP_enzyme
Caption: Supplementary material 1 (DOCX 439 kb)
Genes (8): CYP1A2 CYP2A6 CYP2B6 CYP2C19 CYP2C8 CYP2C9 CYP2D6 CYP2E1
